Source: Rummagene, which extracts columns of genes from supplementary tables. Genes are given as human symbols even where the study used another organism, and not in the table's order.

Genes (1126): AASDH, ABAT, ABCA3, ABCG8, ABHD1, ABHD2, ABL1, ABR, ACAD11, ACE, ACP4, ACR, ACSM2A, ACTN2, ACTN3, ACVR2B, ADAT1, ADCY1, ADCY4, ADCY6, ADCY7, ADCY8, ADH5, ADH6, ADORA2A, ADRB2, AGER, AGO1, AGRN, AGT, AGTR2, AK4, AKAP13, AKAP6, AKAP8L, AKT1, AKT2, ALB, ALDH1B1, ALDH3B1, ALDH5A1, ALK, ALOX12, ALOX15, AMELX, AMER1, AMFR, AMOT, ANG, ANK3, ANO6, ANXA1, APBA2, APEX2, APLNR, APOA4, APOA5, APOB, APOBEC3G, APOD, APOH, APOL2, APP, APPL1, AQP3, AREG, ARF1, ARF6, ARG1, ARHGAP27, ARHGAP30, ARHGAP4, ARID4A, ARID5A, ARL6IP1, ARR3, ARRB1, ARRB2, ARX, ASF1A, ASPN, ASZ1, ATF4, ATG13, ATG5, ATIC, ATP1A2, ATP5F1B, ATP5PB, ATP6V1B1, ATP6V1H, ATP7A, ATP8A2, ATR, ATRX, AURKA, AURKB, AURKC, AVP, AVPI1, AXL, B3GALNT2, B4GALT5, BAG4, BAG6, BARD1, BATF2, BAX, BBS12, BBS4, BCL10, BCL2, BECN1, BIRC2, BLOC1S4, BMAL1, BMP15, BMP4, BMP6, BMPR1A, BNIP3L, BRCA1, BRD2, BRIP1, BST2, BTK, BTN3A1, BUB1B, C3AR1, C5AR2, C9orf72, CA2, CALM1, CALM3, CAMSAP2, CAPN10, CAPZA1, CARD11, CARD16, CARTPT, CASC3, CAV1, CAV3, CBX3, CCDC42, CCKAR, CCL17, CCL19, CCL21, CCL5, CCL7, CCM2L, CCNA2, CCNB1, CCND1, CCNK, CCNT1, CCR1, CCR2, CCT6A, CD160, CD1A, CD1E, CD22, CD28, CD4, CD47, CD63, CD80, CDC37, CDC42, CDH20, CDK19, CDK5R1, CDK5RAP2, CEACAM1, CELSR3, CENPA, CEP131, CEP164, CEP43, CES1, CES3, CHD3, CHEK2, CHKA, CHMP2A, CHMP4B, CHMP4C, CHRM1, CHRNA6, CHRNB1, CHST15, CIRBP, CKS2, CLCN2, CLCN7, CLIC2, CLIC4, CLN5, CMKLR1, CNIH2, CNOT1, CNOT12, CNTFR, CNTN2, CNTN4, CNTN5, COL16A1, COL1A1, COL4A3, COL5A1, COL5A2, COLQ, COPZ1, CORO1C, COX6A2, COX8A, CPB2, CPEB2, CPLX3, CPSF4L, CPSF7, CREB3, CREBL2, CRH, CRY1, CSF2, CSF2RB, CSMD3, CSPG4, CST11, CST2, CST3, CSTF1, CTDNEP1, CTNNA1, CTNNB1, CTSB, CTSH, CTSS, CUX1, CX3CL1, CXCL12, CXCL9, CYB5R3, CYBA, CYFIP1, CYGB, CYLD, CYP11B1, CYP26B1, CYP2C9, CYP46A1, CYP4F12, DAG1, DAPK1, DBF4, DCLK3, DCN, DCP1A, DCST1, DCTN1, DDIT3, DDOST, DDX25, DEFA4, DERA, DHFR, DHX15, DHX36, DIAPH1, DKK1, DKKL1, DLG1, DLG3, DLL1, DLX5, DMBT1, DMRT1, DNAH14, DNAJA1, DNAJB8, DNAJB9, DNAJC6, DNM2, DOCK11, DPM1, DPP4, DPYS, DRAM2, DRC4, DRD1, DRD3, DSC2, DSCAM, DSEL, DSP, DTNBP1, DTX2, DUSP10, DUSP22, DUSP3, DUSP6, E2F1, E2F7, EAF2, ECI1, ECM1, ECT2, EDA, EDN1, EDN3, EED, EEF1AKMT3, EEF1G, EFCAB7, EFNA1, EFNB1, EFNB2, EGFR, EGLN2, EGR1, EHD1, EIF2AK4, EIF2S1, ENPP6, ENPP7, ENSA, ENY2, EP300, EPGN, EPHA8, EPHB2, EPHB3, EPS8L1, ERCC2, ERCC4, ERN2, ESCO1, ESPL1, EYA2, F7, F8, FA2H, FABP5, FADD, FAH, FAM107A, FAM162A, FASLG, FASN, FAT4, FBH1, FBN1, FBP1, FBXL2, FBXL20, FBXO7, FCGR2B, FGF1, FGF10, FGF12, FGF13, FGF23, FICD, FIGLA, FIS1, FLOT2, FMN1, FMO1, FOLR1, FOXA1, FOXF1, FOXO3, FPGS, FSTL4, FTO, FUCA2, FUT4, FUZ, FXYD2, FZD4, FZD6, FZD7, G0S2, GAA, GABRG3, GADD45GIP1, GAL3ST3, GATA6, GATAD2B, GCLM, GCNT2, GDF2, GDI1, GGA3, GGT1, GGT7, GHRL, GIP, GJA8, GLRA3, GMPR2, GNAI1, GNAI2, GNAS, GNAT2, GNG2, GNL3L, GNPAT, GNRH1, GOLGA8S, GPC1, GPLD1, GPR15LG, GPR4, GPR78, GPS2, GPX4, GRB2, GRIPAP1, GSK3B, GSR, GSTP1, GTF2H5, GUCA1A, GUCA2B, H2AX, H3C11, H3C13, H4C13, HAUS6, HAUS7, HBG2, HCK, HCST, HDAC4, HECW2, HES1, HEXB, HEY2, HFE, HHEX, HIF1A, HIGD1A, HIP1, HLA-DOA, HLA-E, HLA-G, HMGA2, HMGCS2, HMOX1, HOMER1, HOXA3, HRAS, HSD17B4, HSD3B1, HSD3B2, HSF1, HSP90AB1, HSPA1A, HSPA1B, HSPD1, HTR3A, HTR5A, HUS1B, HYAL1, ID1, ID3, IDE, IDH1, IDO1, IER5, IFI16, IFNA16, IFNA5, IFNG, IFT57, IGF1, IGSF9B, IHH, IL10, IL11, IL12A, IL18R1, IL1B, IL1RAP, IL1RAPL1, IL1RN, IL2, IL20RB, IL24, IL27, IL2RA, IL3, IL31RA, IL34, IL36RN, IL6, IMPA2, INHBA, INPP5A, INPP5D, INSR, INTU, IQGAP3, IRAK2, IREB2, ISL1, ITFG2, ITGA3, ITGAV, ITGB1, ITGB8, ITPKB, ITPR3, ITSN2, IWS1, KARS1, KCNA1, KCNIP3, KCNJ6, KCTD21, KDM2A, KHSRP, KIF16B, KIF3B, KISS1R, KITLG, KLF4, KLF6, KLRK1, KMT2D, KMT5A, KPNB1, KRT40, KRT6A, KRTAP4-3, KRTAP8-1, LAMP1, LAMTOR2, LAMTOR5, LARS1, LCMT1, LCTL, LDOC1, LEFTY1, LEP, LFNG, LGALS3, LGI3, LHB, LHCGR, LHFPL4, LIF, LIG1, LILRA2, LILRB3, LIMCH1, LLGL1, LMO4, LMOD3, LNPEP, LOXL2, LPAR3, LRG1, LRP1, LRRC15, LRRC32, LSG1, LTBP2, LTC4S, LYN, LZTS3, MACF1, MAG, MAGED1, MAJIN, MAOB, MAP1LC3A, MAP2, MAP3K2, MAP3K7, MAPK3, MARK3, MASTL, MC3R, MC4R, MCAT, MCM3AP, MCOLN3, MDM2, MED1, MEF2C, MEI1, MEIOB, MEIOC, MEOX2, METTL3, MFN2, MFNG, MFSD2A, MGST2, MICOS13, MICU2, MIF, MIMS2, MLXIP, MMP14, MMP16, MMP24, MNAT1, MPC2, MPHOSPH8, MPL, MRGPRX1, MRPL13, MRPL23, MRPL51, MRPS6, MSTN, MSX1, MSX2, MTHFR, MTMR7, MTNR1B, MTOR, MUC17, MUL1, MYBL1, MYC, MYCL, MYH9, MYO1C, MYO5A, MYOCD, NAGLU, NAPA, NBL1, NBN, NCAPG2, NCAPH2, NCF1, NCF2, NDEL1, NDFIP1, NDST1, NDUFA7, NDUFA9, NDUFB5, NECTIN1, NEK7, NES, NETO1, NEURL1, NEUROD1, NF2, NFAM1, NFATC4, NFE2L2, NFKBIZ, NFYC, NHERF1, NIPBL, NKD1, NKX2-5, NKX6-2, NLGN1, NLRP10, NLRP2B, NLRP6, NOG, NOS2, NOTCH1, NOTCH4, NPFF, NPM1, NPPA, NPTN, NR2F2, NR4A2, NR4A3, NR5A1, NRAP, NRARP, NRG1, NSUN2, NSUN6, NT5C1B, NT5M, NTRK1, NTRK2, NTSR1, NUMA1, NUMB, NUP107, NUP98, NVL, OMG, OPHN1, OPN1LW, OR13F1, OR51A7, OR52I2, OR56A4, OR56A5, OR5L1, OR5P2, OR5T2, OR8K5, ORC1, OXSM, OXT, OXTR, P2RX2, P4HA3, PALM2AKAP2, PANX1, PARP14, PARP15, PATZ1, PAX2, PCDHB14, PCMTD2, PDCD4, PDE4B, PDGFA, PDGFC, PDGFD, PDGFRA, PDGFRB, PDK4, PDXP, PEBP1, PELO, PEX12, PFKFB1, PFN4, PGAP1, PGLYRP4, PHACTR1, PHF1, PHF20, PHIP, PIDD1, PIGC, PIGF, PIK3C2A, PIK3C3, PIN1, PITX2, PIWIL2, PKD1, PKD2, PKDCC, PKHD1, PKMYT1, PLA2G1B, PLA2G4F, PLA2G5, PLA2R1, PLCB1, PLCL2, PLEKHA3, PLEKHM1, PLG, PLXNB1, PML, PNP, POLA2, POLE2, POLR2D, POMK, POPDC1, POU4F1, PPA2, PPARA, PPARD, PPARG, PPARGC1B, PPFIA2, PPP1R13L, PPP1R17, PPP1R3E, PPP2R1A, PPP3CA, PPP3CB, PPP4R4, PPP5C, PPT2, PRDM14, PRDM2, PRDM4, PRDM7, PREX1, PRKAA1, PRKACA, PRKAR1A, PRKCD, PRKCQ, PRKCZ, PSEN1, PSMB1, PSMB10, PSMB7, PSMC2, PSMD10, PSMD11, PSMD2, PSMD4, PSMD5, PSME4, PSMF1, PTAFR, PTCH1, PTEN, PTGS2, PTK2, PTK2B, PTPN1, PTPN22, PTPN23, PTPN6, PTPRC, PTPRJ, PTPRO, QPRT, RAB12, RAB3GAP1, RAB43, RAC2, RAC3, RAD23A, RAD51, RAF1, RAG2, RAI1, RANBP2, RANGRF, RAP1B, RAPGEF1, RARA, RARG, RASGRF2, RB1, RBFOX2, RBL2, RBM15, RBMY1B, RC3H2, RCC2, RDX, RECQL4, RELB, RETREG3, RFC2, RFC3, RFTN1, RGS4, RHOA, RHOB, RHOQ, RHOT1, RHOV, RIC8A, RIPK1, RIPK2, RIPK3, RIPPLY2, RNF139, RNF152, ROBO2, RP1, RPA1, RPL12, RPL21, RPL28, RPL5, RPL7L1, RPS10, RPS21, RPS26, RPS27, RPS6KA1, RYR1, S100A1, S100A8, S100A9, SAMSN1, SART3, SASH3, SATB2, SAV1, SCGB3A1, SCN2B, SCNN1A, SDAD1, SEC24C, SELENOK, SELENON, SEMA3D, SEMA6A, SEMG2, SERPINA3, SERPINE2, SETD2, SETDB1, SFTPA1, SGCA, SGCD, SGK1, SGO2, SGPL1, SH2D1A, SH3GLB1, SHANK1, SHC2, SHH, SHISA8, SHTN1, SIM1, SIPA1L3, SIRT3, SIX1, SLC22A4, SLC25A5, SLC26A1, SLC2A6, SLC31A1, SLC32A1, SLC34A1, SLC35G1, SLC38A2, SLC38A6, SLC39A10, SLC46A1, SLC6A4, SLC6A7, SLC6A9, SLC7A11, SLIT2, SLITRK6, SMAD3, SMAD4, SMARCB1, SMR3A, SMYD3, SNED1, SNRNP48, SNX16, SNX33, SNX6, SNX9, SOX11, SOX18, SOX4, SOX9, SP8, SPATA18, SPATA25, SPRED2, SPRR2G, SPTAN1, SPTBN4, SPX, SRARP, SRC, SRGN, SRI, SRSF2, SRSF5, SSBP3, SSC5D, SSR2, ST3GAL1, ST6GALNAC4, STAG2, STAP1, STARD5, STAT1, STAT3, STAT5A, STAT5B, STK3, STK38, STMN2, STMN4, STOM, STOX2, STPG4, STX18, STX3, STX5, STX7, SULT1A2, SULT1E1, SUMO1, SUPT6H, SUZ12, SYCE2, SYNE4, SYNJ1, SYNPO2, SYT8, TAC1, TAF1L, TAF8, TAF9, TAOK2, TARDBP, TBC1D20, TBC1D4, TBX3, TBX5, TCAP, TCF3, TDRD5, TERT, TEX14, TGFB1, TGFB2, TGFBR1, TGFBR2, TGFBR3, TGFBRAP1, TGM2, THADA, THG1L, THOC1, TJP1, TM9SF4, TMEM131L, TMSB4Y, TMTC4, TNF, TNFRSF10A, TNFRSF11B, TNFRSF12A, TNFRSF13C, TNFRSF14, TNFRSF19, TNFRSF4, TNFSF14, TNKS, TOMM20L, TP53, TPCN2, TPM1, TRAF3, TRARG1, TRIB2, TRIB3, TRIM27, TRIM46, TRIM6, TRIM71, TRPC4, TRPC6, TRPC7, TRPM4, TRPM5, TRPV4, TSC1, TSPO, TTLL11, TUBB2B, TWF1, TWF2, TWIST1, TXNIP, TXNRD1, TYMS, UBE2B, UBE2I, UBE2N, UBE2U, UBQLN2, UBXN1, ULBP1, UNC5D, UPF2, UQCRB, USP20, USP51, UTRN, VANGL2, VAPB, VEGFA, VIP, VMA22, VPS35, VPS4A, VPS54, VRK3, WBP11, WDR59, WFS1, WNK4, WNT10B, WNT11, WNT3, WNT3A, WNT5A, WT1, XCL2, XRCC1, XYLT2, YWHAB, YWHAQ, ZBTB17, ZBTB7A, ZBTB7B, ZC3H12A, ZFP36L1, ZGPAT, ZIC1, ZNF207, ZNF296, ZNF335, ZNF580, ZNF593, ZP3, ZP4, ZPR1, ZWINT
Column: bt-30-1-98-supple2.xlsx-GO_BP-Unnamed_99

Genes (1103): ABAT, ABCD1, ABL1, ACACB, ACADM, ACAT1, ACER1, ACMSD, ACOD1, ACOT12, ACSL1, ACSM4, ADAM17, ADAM22, ADAMTS1, ADCYAP1, ADD1, ADGRB3, ADIRF, ADM, ADRA1A, ADRM1, ADTRP, AFAP1L2, AGAP2, AGRN, AGTR1, AGTR2, AHI1, AHSG, AIF1, AIPL1, AK3, AKAP6, AKR1C1, AKT1, AKT2, ALAD, ALDH1B1, ALDOB, ALOX15B, ALX4, AMIGO1, ANAPC4, ANGPT1, ANGPT4, ANKRD13A, ANO1, AOC1, AOC3, AP4M1, APAF1, APLN, APLNR, APOA1, APOA2, APOBEC3D, APOE, AR, ARC, ARF1, ARFGAP1, ARHGAP44, ARHGAP5, ARID1A, ARID1B, ARID2, ARL13B, ARL6IP1, ARL6IP5, ARL8A, ARRB1, ARRB2, ASB11, ASF1A, ASS1, ATF4, ATIC, ATM, ATP1A1, ATP1B1, ATP2B4, ATP5MC1, ATP5MC2, ATP5PF, ATRN, ATXN1, ATXN3, AVP, AVPR1A, AXIN2, AXL, B9D1, BACH2, BAD, BAG6, BAIAP2L1, BAK1, BAX, BBS4, BCL10, BCL11B, BCL2, BCL2L1, BDH2, BEND6, BHLHA15, BIN2, BIRC3, BLM, BMAL1, BMP2K, BMP4, BMP5, BMP8A, BMPR1B, BRCA2, BRS3, BTK, C3, C5AR1, CABYR, CACNA1G, CACNA1H, CACNA1I, CACNA2D3, CACTIN, CALM2, CAMK2A, CAMKK2, CAMSAP3, CANT1, CAPZA2, CARD10, CARD9, CASK, CASP2, CASTOR2, CATIP, CAV3, CCAR2, CCDC22, CCL18, CCL5, CCN3, CCND1, CCNT2, CCT5, CD160, CD19, CD1A, CD1B, CD209, CD300C, CD36, CD59, CD86, CDC42, CDH19, CDH26, CDHR2, CDK1, CDKAL1, CENPC, CENPH, CENPQ, CEP152, CHAMP1, CHEK1, CHEK2, CHGA, CHMP2A, CHMP4A, CHMP4B, CHMP4C, CHMP5, CHN1, CHRM2, CHRNA3, CLCN3, CLDN5, CLEC14A, CLEC16A, CLIC4, CLK2, CLN8, CLRN1, CLSTN1, CLU, CMPK2, CNN2, CNTN4, COL12A1, COL2A1, COPG1, COPRS, CORO1A, CORO1B, COX10, COX6B1, CPA2, CPB2, CPLX3, CPN1, CPS1, CRADD, CREB3L3, CREM, CRH, CRHBP, CRIPTO, CRKL, CRLF1, CRLF2, CRTC1, CRY2, CSAD, CSF3, CSK, CSRP3, CST3, CST9L, CSTF2, CTAGE6, CTBP1, CTF1, CTNNA2, CTNNB1, CTNND1, CTSB, CTSD, CTSV, CTTN, CWH43, CX3CL1, CX3CR1, CXCL11, CXCL9, CYB5R3, CYFIP2, CYLD, CYP11B2, CYP26B1, CYP27B1, CYP27C1, CYP2D6, CYP4F12, CYREN, DAB1, DAB2IP, DAPP1, DAXX, DBN1, DCLK1, DCP1A, DCP2, DCST1, DCTN6, DDB1, DDX19A, DDX3X, DEFA5, DEFB103A, DEFB114, DERL1, DGAT1, DGAT2, DGKB, DHFR, DIAPH1, DIO3, DIS3L, DKC1, DKK4, DLG1, DLG4, DLGAP5, DMD, DMRTC2, DMTN, DNA2, DNAH11, DNAJC13, DNAJC6, DNAJC8, DNER, DNM1, DNM2, DNM3, DNMT3B, DOCK3, DPM2, DPP4, DRD1, DRD2, DSC2, DSTYK, DUSP15, DUSP3, DVL1, DYNC2I1, DYNLL2, E2F4, EDN2, EDNRA, EEF2, EFNA5, EFNB2, EFNB3, EGF, EGLN2, EGR1, EGR2, EIF2S3, ELAC1, ELFN2, ENTPD2, ENTPD5, EPHA2, EPHA3, EPHB1, EPHB3, EPO, ERCC1, ERP29, ESRRA, ETS1, EVL, EXOC5, EXOSC9, EYA3, EYA4, F8, F9, FADD, FAM162A, FANCA, FBN1, FBN2, FBP1, FBXW11, FBXW7, FCSK, FER, FES, FETUB, FGF12, FGF13, FGF2, FGFR2, FHL1, FKBP8, FLCN, FLVCR1, FMN1, FMN2, FMNL2, FMO2, FMR1, FNBP1L, FOLR1, FOLR2, FOS, FOSB, FOXA1, FOXA2, FOXC1, FOXF1, FOXN3, FPR1, FSD1, FSHB, FUOM, FUT5, FYN, FZD1, FZD5, FZD7, GABRA2, GABRP, GALNT13, GALNT4, GALR2, GALR3, GAPDH, GAS6, GATA3, GATA4, GATA5, GATC, GBP1, GDF7, GDI1, GFRAL, GGA1, GGT5, GH1, GIGYF2, GLDC, GLMN, GLP1R, GLRX2, GLS, GMFG, GNA14, GNAO1, GNB1, GOLGA8J, GOLPH3, GPC3, GPER1, GPHA2, GPI, GPR149, GRB2, GREB1L, GREM1, GRIA1, GRK2, GRM1, GRN, GRP, GSK3A, GSK3B, GSTO1, GSTP1, GTPBP4, GUCA1B, GUCY1B1, H1-1, H1-10, H2BC1, H2BC18, H2BC5, H3-4, H3C8, H4C14, HAS1, HAS2, HAUS4, HAUS8, HBEGF, HBQ1, HCLS1, HCN2, HCN3, HCST, HDAC1, HECW2, HIF1A, HIPK2, HLA-G, HM13, HMGB1, HOXA4, HRAS, HSD11B1, HSD3B2, HSPA1A, HSPA1B, HSPA4, HSPA8, HSPB1, HSPD1, HTR2B, HTR6, HTRA2, HYAL1, HYAL2, ICOSLG, ID2, IDH2, IFNA17, IFNA6, IGF1, IGSF9B, IHH, IL10, IL12B, IL15, IL18RAP, IL2, IL20RB, IL23R, IL27, IL31RA, IL4, IL4R, IL6, IL7, ILK, INAVA, INHBB, INO80, INPP1, INPP5B, INPPL1, INSRR, IRAK1, IRF1, IRF3, IRF7, IRS1, ISLR2, ITGB1BP1, ITGB5, ITIH6, ITPR1, JAG1, JAG2, JAK2, JMY, JUN, KANSL3, KAT6B, KCNC1, KCNIP2, KCNJ11, KCNJ8, KCNRG, KDM1A, KDM5A, KDM5B, KIF3A, KIT, KLK3, KLK8, KMT2E, KPNA2, KPNA4, KRT23, KRT6B, KRTAP11-1, KRTAP4-2, L1CAM, LAMP1, LARS1, LATS1, LDB1, LEAP2, LEO1, LETM1, LGALS1, LGALS3, LGALS9, LGR4, LHB, LHCGR, LIG3, LILRA3, LIME1, LIN28A, LMNA, LMTK3, LRP2, LRP6, LRPAP1, LRRK2, LYVE1, LYZL6, MACF1, MACROD2, MAEL, MAGEA2, MAGEA3, MAGI2, MAN1B1, MAP2K6, MAP3K2, MAP3K4, MAP3K7, MAPK1, MAPK10, MAPKBP1, MAPRE1, MAPRE2, MAPT, MAVS, MAZ, MBTPS2, MDM4, MECP2, MED31, MEF2D, MEOX1, METAP1, METTL22, METTL3, MGST1, MGST3, MICALL2, MKKS, MKNK2, MLH1, MLIP, MLKL, MLXIPL, MMD, MMP28, MORF4L2, MPHOSPH8, MPP1, MRPL12, MRPL18, MRPL30, MRPS30, MRPS5, MSX1, MSX2, MT3, MTLN, MTMR4, MTNR1B, MTOR, MTRFR, MUCL1, MYC, MYH2, MYH9, MYO18A, MYO1C, MYO7A, MYOCD, MYORG, MYRIP, NALF2, NANOGP8, NAPB, NAV3, NCAM1, NCBP1, NCF4, NCKAP1L, NCOA1, NCOA6, NCS1, NDEL1, NDFIP1, NDUFA8, NDUFB6, NECTIN1, NEIL1, NELL1, NEUROD1, NF1, NF2, NGEF, NGF, NIPBL, NIPSNAP1, NMD3, NME1, NODAL, NOG, NOLC1, NOS1, NOS1AP, NOS3, NOX3, NPC1L1, NPFFR2, NPHS1, NPNT, NPPB, NPTN, NR1D1, NR4A2, NR5A2, NRG3, NRP1, NRROS, NSFL1C, NSMCE2, NSUN2, NSUN3, NTMT1, NTSR1, NUDT16, NUP43, NUP50, NUP98, NUPR1, OAZ1, OAZ3, OC90, OCSTAMP, ODF4, OPN1SW, OPRM1, OR10A4, OR10T2, OR51E1, OR51S1, OR56A1, OR5D18, OR5P3, OR5T1, OR5T2, OR8H1, ORMDL1, OSBPL8, OSCAR, P2RX1, P2RX2, P2RX7, PABPN1, PACSIN1, PAEP, PAFAH1B1, PAIP2, PAK1, PAQR7, PARK7, PAX8, PBLD, PBX1, PCDHB13, PCK1, PCSK9, PDE4D, PDE9A, PDGFB, PDGFRA, PDGFRB, PDK3, PDP2, PDPK1, PEBP1, PEX13, PFKFB2, PGP, PHB2, PHF2, PHPT1, PIAS4, PICALM, PIEZO2, PIGF, PIGH, PIK3R6, PIM3, PIP5KL1, PKIG, PLA2G10, PLA2G2A, PLAT, PLCXD2, PLEK, PLK1, PLN, PLPP4, PLPP7, PLXNA2, PLXNB2, POC1A, POLG, POLR2E, POMK, POTEE, POU3F2, PPARA, PPARD, PPARG, PPARGC1B, PPFIA1, PPFIA2, PPIB, PPM1A, PPME1, PPP1R14C, PPP1R35, PPP1R3F, PPP1R9A, PPP1R9B, PPP2R1B, PPP3CB, PPP3R1, PRAF2, PRAG1, PRICKLE1, PRKAA2, PRKACA, PRKAG1, PRKAR1B, PRKAR2B, PRKCA, PRKCG, PRKD1, PRKG1, PRKN, PROK2, PRPF8, PSMB8, PSMC1, PSMC3, PSMC3IP, PSMD11, PSMD12, PSMD3, PSMD5, PSMD7, PSME4, PSMF1, PTEN, PTGIS, PTH, PTK2, PTK2B, PTK7, PTPN11, PTPN2, PTPN6, PTPRC, PTTG1IP, PTTG2, PWP1, PXDN, PXYLP1, PYCARD, RAB14, RAB3GAP1, RAB5A, RAD1, RAD51C, RAET1E, RANBP3L, RAP1A, RAP1GAP2, RAPGEF1, RAPGEF2, RARB, RARG, RASAL3, RASGEF1A, RBL1, RBM19, RBMY1F, RBP4, RBSN, RCAN1, RDX, RECQL5, REG3G, REP15, RFC3, RFX2, RGN, RHOA, RHOBTB2, RHOC, RIGI, RILPL2, RIMS1, RINT1, RIPK1, RIPK3, RIPPLY1, RIT2, RNF115, RNF168, RNF40, ROR2, RPA2, RPL10A, RPL13, RPL22, RPL26, RPL29, RPS11, RPS23, RPS27A, RPS6KA3, RSAD2, RUVBL2, RXRA, RYR1, RYR2, S100A9, S100B, S1PR1, SALL1, SAMD5, SAMM50, SARM1, SAXO1, SCN3A, SCNN1B, SCO1, SCRIB, SEC61A1, SEMA6A, SERP1, SERPINC1, SERPINF2, SETMAR, SFN, SFRP1, SFTPD, SGO1, SGSH, SH2D1B, SH3TC2, SHANK3, SHH, SHLD2, SHOC2, SI, SIGIRR, SIRPA, SIRT2, SIRT4, SIX1, SIX4, SLAMF8, SLC17A7, SLC19A1, SLC22A11, SLC25A23, SLC25A25, SLC31A2, SLC34A3, SLC38A8, SLC6A11, SLC6A8, SLC8A1, SLC9A1, SLC9A7, SLC9B2, SLIT2, SLITRK1, SLN, SLX1A, SLX4, SMAD3, SMAD4, SMAD5, SMARCC1, SMG9, SMO, SMPDL3B, SMURF1, SMYD1, SNAI1, SNAI2, SNCA, SNRNP70, SOCS5, SOS1, SOX30, SOX8, SOX9, SP100, SPAAR, SPEF1, SPG11, SPINT1, SPRR3, SPRR4, SPTB, SPTSSA, SRC, SREBF1, SRPK3, SRR, SRSF3, SRSF4, SRSF6, SSR3, ST18, ST3GAL2, STARD4, STAT3, STK25, STMN2, STRADB, STRAP, STX4, STX7, STX8, STXBP1, STXBP4, STXBP6, SULT1A1, SULT1A2, SVIP, SWAP70, SYK, SYNPO, SYT3, SYT7, TACSTD2, TAF4B, TBC1D20, TBC1D2B, TBCCD1, TBX3, TCF12, TCIM, TDRD5, TEAD2, TERT, TFF3, TFPI, TGFB1, TGFB3, TGFBR1, TGFBR2, TGFBR3, TH, THBS3, THBS4, THUMPD3, TICRR, TIE1, TIFAB, TIMELESS, TIRAP, TLR4, TLR9, TMEM131L, TMEM14B, TMEM150A, TMEM175, TMSB15A, TNF, TNFRSF10B, TNFRSF19, TNFSF4, TNRC6B, TOMM20, TOP2A, TP53BP2, TP73, TPM2, TPPP, TPR, TRAPPC5, TRIM27, TRIM32, TRIM40, TRIM44, TRIM68, TRIM8, TRIM9, TRMT61B, TRPM2, TRPV2, TRPV6, TSPEAR, TSPYL2, TTBK1, TTL, TTYH3, TUBB2B, TXNDC8, TYMP, TYRO3, UBE2S, UBE2V2, UBE3A, UBQLN1, UBXN2B, UFD1, UNC13C, UQCRC1, URI1, USP10, USP17L2, USP19, USP46, USP5, UTP20, UTRN, UVRAG, VAPA, VEGFA, VPS28, VRK1, VSIR, WAS, WDR35, WEE2, WNT1, WNT2, WNT2B, WNT3A, WNT4, WNT5A, XIAP, XIRP2, XRN1, XRN2, YTHDC1, YWHAE, YY1, ZFP36, ZFP36L2, ZFPM2, ZNF277, ZNF335, ZNF501, ZNF675, ZPR1
Column: bt-30-1-98-supple2.xlsx-GO_BP-Unnamed_100

Genes (1125): A4GALT, ABAT, ABCA4, ABCB4, ABCD3, ABHD6, ABITRAM, ABL1, ABO, ABR, ACADVL, ACE, ACER2, ACP5, ACSF3, ACSL6, ACSM2B, ACTN2, ACVR1C, ACVRL1, ADCY7, ADGRE2, ADIPOQ, ADM, ADNP2, ADORA1, ADORA2A, ADORA2B, ADRA1A, ADRA1B, ADRA2A, ADRA2B, AGA, AGR2, AGTR2, AHCY, AHR, AJAP1, AK9, AKR1C1, AKR1C2, AKR7L, AKT2, AKTIP, ALAS1, ALB, ALDH1A2, ALDOA, ALOX15B, ALX3, ANAPC11, ANAPC15, ANGPT2, ANGPTL8, ANK2, ANKRD6, ANO3, ANO6, ANO9, ANXA2, ANXA3, AP4S1, APAF1, APBB1, APC, APLN, APOA1, APOA2, APOA4, APOC1, APOE, APOH, ARF1, ARF4, ARF6, ARG1, ARHGAP36, ARHGAP6, ARID3A, ARRB1, ARRB2, ARRDC1, ARV1, ASAP1, ASB5, ASCL1, ASS1, ATAD2, ATAD2B, ATM, ATOH1, ATP1A2, ATP1B2, ATP2B1, ATP2B4, ATP4A, ATP5F1C, ATP5MC2, ATP5MC3, ATP7A, ATP8A2, ATP8B4, AUNIP, AURKA, AURKB, AVPR1A, AXIN1, B2M, B3GNT7, B4GALNT2, BAX, BBS2, BCL10, BCL2, BCL2L1, BCL3, BCL6, BEX3, BID, BIN1, BIRC2, BLOC1S5, BLOC1S6, BMAL1, BMERB1, BMP2, BMP7, BMPR2, BRCA2, BTD, BTK, C1QBP, C5AR2, C9orf72, CA5B, CABP1, CACNA1H, CADM4, CALM3, CAMK2D, CAMP, CAMSAP2, CAMSAP3, CAPZB, CASP3, CAV3, CBLC, CCAR2, CCDC125, CCL11, CCL19, CCL3, CCL8, CCM2L, CCN2, CCNB2, CCND1, CCNI, CCNK, CCR2, CD1B, CD1C, CD207, CD4, CD46, CD74, CDC25A, CDC42, CDC42EP1, CDC6, CDK1, CDK5RAP3, CDKN2AIP, CECR2, CELSR3, CENPC, CENPK, CEP131, CEP192, CEP72, CEP97, CER1, CERS2, CFAP418, CFB, CFL1, CFLAR, CHD7, CHGA, CHMP4B, CHMP4C, CHP1, CHP2, CHRDL2, CHRNA1, CHRNB2, CIDEB, CIRBP, CIT, CLASP1, CLASP2, CLCN4, CLEC5A, CLN3, CLTA, CLTRN, CLU, CMKLR1, CNKSR3, CNN3, CNOT1, CNOT10, CNOT9, CNP, CNTNAP1, COL4A4, COL7A1, COL8A1, COMP, COQ3, COX11, COX6C, CPAP, CPD, CPE, CPN2, CPS1, CRACR2B, CREB1, CRHBP, CRHR1, CRIPTO, CRIPTO3, CRK, CROT, CRYBA1, CSNK1A1L, CSNK2B, CSPG5, CST4, CST9, CSTF3, CTBP2, CTCF, CTPS1, CTSD, CTSG, CTSZ, CUEDC2, CUL4B, CYBA, CYP19A1, CYP2E1, CYP2R1, CYP4A11, DAG1, DAND5, DAXX, DBH, DCC, DDHD1, DDRGK1, DDX1, DDX39B, DDX6, DEFA6, DERL1, DEUP1, DFFA, DGKI, DHFR, DIO1, DIS3, DISP3, DKK3, DLG1, DLG2, DLL1, DMBT1, DMD, DMRTA2, DMRTC2, DNAJA1, DNM2, DOC2B, DOCK1, DOCK10, DOK1, DPM1, DPP4, DPYSL2, DRD2, DRD3, DRD4, DSCAM, DSG2, DTYMK, DUS1L, DUSP1, DVL1, DYNC1H1, DYNLL2, E2F1, E2F6, E2F7, EDN1, EDN3, EFEMP1, EFNB2, EFNB3, EGFR, EGLN3, EGR3, EHMT1, EIF2AK4, EIF2B1, EIF2D, EIF4E, ELANE, ELAVL1, ELFN2, ELP5, ENDOG, ENPP1, ENTPD3, EPHA1, EPHA10, EPHA5, EPHB2, EPHB4, EPO, EPS8, EPX, ERBB2, ERC2, ERCC2, ERCC6, ERCC8, ETV2, ETV5, EXOSC10, EXOSC5, EXOSC6, EYA1, F10, F9, FABP4, FAM3A, FANCB, FANCD2, FBXO32, FBXO7, FBXW11, FCER1G, FCHSD2, FERMT2, FGF1, FGF14, FGF23, FGF4, FGF7, FGF8, FGL2, FJX1, FKBP1A, FKBP1B, FLI1, FLNA, FLVCR1, FMR1, FN1, FOSL2, FOXA2, FOXA3, FOXB1, FOXO1, FRZB, FSHB, FSTL1, FUCA2, FUT6, FYN, FZD10, FZD3, FZD9, GABRQ, GABRR1, GAD1, GADD45A, GAL, GALC, GALP, GAMT, GATA3, GBP1, GCNT2, GDF3, GDF6, GDF7, GDI1, GET3, GH2, GHR, GHSR, GIP, GIPC1, GIPR, GLI3, GLMN, GLRA1, GLUD1, GNA11, GNAI2, GNAI3, GNAO1, GNGT1, GOLGA8T, GP1BA, GPER1, GPR68, GPT, GRB10, GREM1, GRIA2, GRIK2, GRIK5, GRIN1, GRIN2A, GSK3B, GSTO1, GUCA1A, GUCA2A, GUCY1B1, GUCY2F, H2BC1, H2BC3, H3C12, H3C13, H3C14, H4C9, HAAO, HAND2, HAP1, HAS2, HAVCR2, HBZ, HDAC2, HDAC3, HDAC4, HDAC9, HECW1, HELB, HES5, HEY1, HHLA2, HIKESHI, HLA-DMB, HLX, HMGB1, HNRNPU, HOMER3, HOXA2, HOXA5, HRH1, HSD11B2, HSF2BP, HSP90AA1, HSP90AB1, HSPA1B, HSPA5, HSPA9, HSPD1, HTR1A, IBTK, ICA1L, ICOSLG, ID2, IDH1, IFI16, IFNA21, IFNA7, IFNG, IFNL1, IGBP1, IGF1, IGFBP7, IGSF9B, IHH, IL10, IL18R1, IL1B, IL2, IL20, IL22, IL22RA2, IL24, IL26, IL27RA, IL2RA, IL4R, IL5, IL7, ILK, INAVA, INHBB, INPP4B, INPP5D, INPP5K, INS, INSIG1, INSR, INTS4, IQGAP1, IRAK2, IRAK3, IRS1, IRS2, ITGA2B, ITGA5, ITGB2, ITPR2, JAK2, JMY, JPH4, JUNB, KANSL1L, KAT7, KCNA5, KCNC2, KCNIP1, KCNJ9, KCTD11, KDM4B, KGD4, KIF18A, KIF25, KIF3B, KIFAP3, KITLG, KLHL20, KNDC1, KPNA3, KRT7, KRT8, KRTAP19-1, LAMA3, LAMA5, LATS1, LAX1, LDLRAP1, LEF1, LEFTY2, LGALS9, LGR5, LHX2, LHX8, LIG4, LILRA2, LILRA5, LILRB1, LIME1, LMAN1, LMNA, LMOD1, LPAR1, LPAR3, LRAT, LRG1, LRP1, LRP2, LRRK2, LTA, LTF, LUM, LY6G6D, LYN, LZTS2, MACROH2A1, MAFF, MAGEA2, MAGEF1, MALT1, MAP10, MAP1S, MAP3K3, MAP3K5, MAP3K7, MAP3K8, MAP4K5, MAPK1, MAPK3, MAPT, MAZ, MBIP, MBL2, MC1R, MCOLN2, MDH1B, MED1, MED15, MEIS1, MEN1, MEOX1, MEPCE, METTL3, MFHAS1, MICALL2, MID1IP1, MIP, MIS18BP1, MKKS, MKLN1, MMD2, MOSPD2, MPP1, MRAP, MRPL15, MRPL27, MRPL41, MRPS12, MSN, MSRB1, MST1, MSTN, MSX1, MSX2, MTMR4, MTOR, MUC1, MUC2, MYC, MYF5, MYH15, MYLK, MYO1C, MYO5A, MYOCD, MYOM1, MYOZ1, NACC2, NAGLU, NBDY, NCKAP1L, NCOA1, NCOA7, NCOR1, NDEL1, NDST4, NDUFA9, NDUFAF7, NDUFB7, NEDD4, NEK7, NELFE, NEUROD4, NF1, NFE2L1, NFIB, NGFR, NHP2, NISCH, NKD2, NKX6-1, NLN, NLRP1, NLRP3, NME1, NME2, NMI, NMU, NOD2, NOS1AP, NOS2, NOS3, NOSTRIN, NOTCH1, NOX4, NPFF, NPM1, NPNT, NPR1, NQO1, NR5A2, NRBF2, NRBP2, NRN1L, NRP2, NSD1, NSD3, NTMT1, NTRK1, NTRK3, NUDT21, NUP35, NXT1, OAZ2, OGDH, ONECUT1, OR10A5, OR1D2, OR51F2, OR5AS1, OR6P1, OR8H1, OR8K3, ORMDL3, OSBPL8, OSR1, OTOP1, OTUD4, OTX2, OXSR1, P2RX1, P2RX3, P2RX4, P2RX7, P2RY1, PALD1, PALS1, PAQR3, PARP1, PASK, PATL2, PAX6, PBX1, PCDHB12, PCK2, PCNA, PCOLCE2, PCSK9, PCYT1B, PDCD10, PDE3A, PDGFB, PDGFRA, PDGFRB, PDHA1, PDK4, PDZK1, PEX14, PFKFB3, PFN3, PFN4, PHLDA2, PICALM, PIGH, PIGZ, PIK3AP1, PIK3IP1, PIM3, PKD1L3, PLA2G2D, PLA2G4A, PLA2G6, PLA2G7, PLAU, PLEKHA1, PLEKHG4, PLK2, PLPP6, PLXNA1, PLXNA3, PLXNB1, POLG2, POLH, POLR2F, POU3F3, POU4F2, PPARD, PPARGC1A, PPFIA3, PPIB, PPP1CA, PPP1R1B, PPP2R2A, PPP2R3C, PPP3CA, PPP3CC, PPP6R1, PREX1, PRF1, PRKAA1, PRKACA, PRKAR2A, PRKCA, PRKCB, PRKCD, PRKCI, PRKCQ, PRKN, PRLR, PRPH2, PRR5L, PRRX1, PRTG, PSMB2, PSMB9, PSMC2, PSMC4, PSMD12, PSMD13, PSMD4, PSMD6, PSMD7, PSMD8, PTGER4, PTGS2, PTK2B, PTMA, PTPN1, PTPN2, PTPN23, PTPN6, PTPRC, PTPRD, PTS, PTX3, PUF60, PVR, PWP1, PYCARD, PYHIN1, RAB13, RAB14, RAB6A, RAB6B, RAD23A, RAD51D, RAD9A, RAE1, RANBP2, RAP1A, RAP1B, RAP1GAP2, RARA, RARB, RASAL3, RASD2, RBL2, RBM15B, RBM8A, RBMY1B, RELA, RELN, RETN, RFC4, RFLNB, RFPL1, RGCC, RGN, RHBDD3, RHOA, RHOB, RIMS1, RNF125, RNF157, RNF187, RNF31, RO60, ROCK1, ROPN1B, RPA2, RPA3, RPA4, RPIA, RPL15, RPL23A, RPL26, RPL31, RPL36, RPP25, RPS12, RPS24, RPS27A, RPS28, RPS3, RPS4X, RPS7, RYR2, RYR3, S100A12, S1PR1, SACK1A, SALL1, SASH3, SAT2, SBF2, SCARB2, SCG2, SCGB1A1, SCN3B, SCN4A, SCNN1D, SCP2D1, SEC24C, SEC24D, SEC62, SELENOK, SELENOW, SELP, SEMA4C, SEMA4G, SEMA5A, SERBP1, SERPINB1, SERPINE2, SESN2, SET, SETDB1, SF1, SFRP1, SH2D1B, SHISA7, SHISA8, SHMT1, SHROOM1, SHTN1, SIDT2, SIRT1, SKI, SKP1, SLAMF8, SLC12A8, SLC12A9, SLC15A4, SLC17A6, SLC22A16, SLC25A6, SLC26A6, SLC2A4, SLC30A1, SLC39A12, SLC39A8, SLC46A1, SLC4A11, SLC4A4, SLC5A7, SLC6A12, SLC6A9, SLC9A1, SLITRK1, SLITRK5, SLITRK6, SMAD3, SMAD6, SMCR8, SNAI1, SNAP91, SNCA, SNCG, SNRPA, SNTA1, SNU13, SNX9, SOAT2, SOCS5, SOCS6, SOCS7, SOX11, SOX2, SOX6, SOX9, SP100, SPACA6, SPAG11A, SPAG9, SPART, SPATA13, SPDL1, SPI1, SPIDR, SPIN4, SPINK5, SPIRE1, SPRED1, SPTA1, SPTBN1, SPTBN4, SREBF1, SREBF2, SRI, SRSF11, SRSF4, SRSF5, SRSF7, ST14, ST3GAL4, ST7L, STAP1, STAT5B, STBD1, STC1, STC2, STIM1, STIM2, STK3, STMN1, STRA6, STRA8, STXBP1, SULF1, SULF2, SULT1A1, SULT1A3, SULT1E1, SUMO1, SUN2, SYT12, TAB2, TAF1C, TAF9B, TARDBP, TBC1D14, TBC1D7, TBK1, TBL2, TBX20, TEK, TERB1, TFAP2B, TFRC, TGFB1, TGFB2, TGFBR2, TGFBR3, THBS1, THEM4, THRAP3, TICAM1, TICRR, TLE5, TMEM100, TMEM64, TMSB10, TMTC2, TNF, TNFAIP3, TNFAIP6, TNFRSF10A, TNFRSF12A, TNFRSF13B, TNFRSF1A, TNFSF11, TNFSF8, TOB2, TOMM70, TONSL, TOP2B, TOP6BL, TP53, TP63, TP73, TPM3, TPPP, TREM2, TRIM27, TRIM32, TRIM6, TRIOBP, TSC1, TSPY1, TTK, TWIST1, TXLNG, TYSND1, TYW2, UBA7, UBAC2, UBE2C, UBQLN1, UCN, UFL1, UFSP2, UGGT2, UGT1A1, ULK3, UNC13A, UNC13B, UQCRC2, USP16, USP53, UVRAG, VAMP1, VAMP3, VAMP4, VAMP7, VAX1, VCX, VEGFA, VMA22, VPS35, VPS37A, VPS4B, VPS52, VSTM2L, VTN, VWC2, WASHC4, WASL, WDR33, WDR48, WNT11, WNT2, WNT3A, WNT5A, WNT7B, WNT9A, WRN, XBP1, XCL1, XPO1, YEATS2, YWHAG, YWHAH, ZBTB7A, ZBTB7B, ZCCHC4, ZDHHC17, ZEB1, ZFHX2, ZFP36L1, ZNF268, ZNF365, ZNRF3, ZWINT
Column: bt-30-1-98-supple2.xlsx-GO_BP-Unnamed_101

Paper: PMC8724844 (part 49 of 138)
